Paper: PMC12311540
Gene lists read by software from the paper's tables and supplementary files (Rummagene). Names were converted to human gene symbols, whatever the organism studied; row order is not kept.

Column: mmc1.pdf-0-Unnamed_0
Genes (40): ZDHHC20 NDUFB2 EDIL3 EGR1 EPAS1 RAVER1 PER3 CEMIP MPZL2 CRTAP DCBLD1 TCTN3 CAPN8 ANTXR1 RAB37 GABARAP BGN KIF23 SLC20A1 RCOR1 TNS4 SOX21 SESTD1 AKR1C3 UNC5B TGFBR3 PTPRB PPP1R1B IDH1 FOXQ1 NHERF1 LGR6 VAMP3 MEST LOXL1 ARHGAP1 NTN1 NR2F6 FOXJ1 AKR1B10

Column: mmc1.pdf-1-ENG
Genes (42): B4GALT1 FBXW2 ANAPC1 H1-0 SSPN RAD51AP1 APAF1 CDH5 ADAMTS7 AKR1C1 SLC44A1 SRPRA TM7SF3 CTDSP2 METTL9 MUC5B ARL6IP1 ZMIZ1 MCM3 TFDP1 SLCO2A1 MYO1C SMARCA1 CYRIB MMP28 ATF7 PLSCR4 ACP6 CDH3 PTBP1 PLEKHA1 REEP3 GPR158 TPD52L1 MARCKSL1 PLSCR1 YLPM1 C12orf57 STC1 MYO5C ADGRF1 DMBT1

Column: mmc1.pdf-2-MALSU1
Genes (24): KIAA0319L SHISA2 TMED10 AZIN1 FDX1 RFXANK MYOF TP63 IQGAP1 TGOLN2 TMOD3 GABRQ CBL MAF1 OIP5 ORC1 HERPUD2 CYP24A1 MRFAP1 ASPM NRAS PLD2 HJURP IKZF2

Column: mmc1.pdf-3-Unnamed_0
Genes (40): DDIT3 TMCC2 LATS2 TMED9 UXS1 EPN1 WDR3 AMMECR1 PLA2G15 SLC35F6 ATAD3B BIRC3 RENBP APOL2 ENO2 ICAM1 SYT11 GDF15 PPP1R3F UAP1L1 ANKRD1 STX1B RASGRP3 PTPRH INSIG1 ADGRA3 SELENOF MYDGF HSPA13 KCNAB2 VGF CCDC85C TPPP3 RRAD HCFC1R1 IFIT3 IL4I1 PTBP2 ENO3 PTP4A3

Column: mmc1.pdf-4-TM4SF19_2
Genes (41): PLEKHB2 BBIP1 AACS KLHL30 YRDC SLC35D2 KAZALD1 DDX18 SERPINB7 TET3 CD79A WIPI1 NEK4 SEC22B NIPAL2 COLGALT1 SEC13 RAP1GAP SELENOM IL6R MFSD12 NFIL3 CCL5 PPM1K BICDL1 DKK3 TMCO1 CCDC51 ROM1 TTC13 CLCN4 NDEL1 MFSD2A SEMA3E SPHK1 KDELR3 TMEM144 SPNS2 ATAD3A RNF157 PCCA

Column: mmc1.pdf-5-MGAT1
Genes (14): TIMP2 PLA2G4C PPP1R14B CACUL1 GOLT1B ABHD12 NCR3LG1 LIMK1 SLC17A9 PCYOX1L SLC39A1 ABCB6 LPCAT1 C2CD2L

Column: mmc1.pdf-6-Unnamed_0
Genes (34): SPRED3 NPPB COMT ST3GAL5 SEMA5A CLIP3 CHST11 NPTXR DEPTOR COL1A1 WBP1 INPP5J VASN CACNG8 FAM156A PABPC1L ITGA2 H2BC21 MAFK SLC18A3 EGR1 H4C14 MAGEA9 ICAM5 CCM2L GOLGA8B NTNG2 GPLD1 NR2F2 ZNF467 ALPG MAP3K12 GATA4 MELTF

Column: mmc1.pdf-7-VWA5A
Genes (39): GSTZ1 PER1 PLA2G4B AJM1 ADAMTS13 TBX1 FBXL16 MEGF6 HDAC10 PCDH1 CABLES2 GABBR1 DPYSL3 MAPK8IP3 PAPSS2 RNF207 GK MXRA8 VTN UCP2 RRAD MATN2 SMARCD3 COL5A1 RHPN1 VAMP2 MAP2K6 ARHGEF3 VAMP1 UBR1 KDELR3 ABAT COL27A1 IFI27L2 SLC49A3 THBS3 PACS2 LY6G5B TBC1D3H

Column: mmc1.pdf-8-JUP
Genes (13): ATG16L2 PKIB TTLL3 EMC10 CACNB4 CSPG4 PNRC1 LCN12 AMH FAM222B MEIS2 P2RX6 CALML6

Column: mmc1.pdf-9-Unnamed_0
Genes (38): PHLPP2 CEMP1 UAP1 DFFA POLR3G AVL9 CDCP1 SAA1 ENC1 MARCHF4 CPEB1 MCM10 CNN2 SYDE1 MYCBP PARPBP SLC11A2 PHTF2 DCP2 SKP2 ZNF714 THSD1 TLNRD1 HMGB2 MZT1 FAR1 DCTPP1 YRDC AEN KATNAL1 MAGEA9B GAGE2B NPB THUMPD1 SERTAD4 CD70 NDEL1 CHAC1

Column: mmc1.pdf-10-NAA60_2
Genes (39): PHEX GJC1 BARX2 EMP1 DDIAS PLK1 ORMDL3 NT5E UHRF1 ARL4C SIK1 RUMY1 MC5R CIB1 HIPK3 PDS5B POLQ NUP58 NEDD4L HAUS8 CD68 SOWAHC KLHDC8B USB1 MYBL1 KRT7 AAGAB BLCAP RBM12B DEPDC1 CANT1 APOBEC3A ERLIN2 ANXA1 GINS1 UQCC4 ABL2 RRS1 HERC3

Column: mmc1.pdf-11-FHL2
Genes (15): CLSPN ETS1 CLDN1 GMPPB GINS4 MRPL35 BMAL2 TM4SF1 NCR3LG1 PMAIP1 PYROXD1 MTCL2 CAVIN1 DDX18 EHD4

Column: mmc1.pdf-12-Unnamed_0
Genes (40): UNC13D CEACAM6 CAPN8 DAPK1 MAN2A2 ABCA3 C1GALT1 TCN1 GRIP2 SMAP1 PHGDH NR4A1 MYO1D COL18A1 EPHB6 ESAM CLDN4 TNS4 ANOS1 MIOS CADM1 ICA1 GSN TC2N MYEOV SLFN13 FAM135A RPS6KA2 PLCXD3 GPX2 MMP15 DHRS9 TACSTD2 RERG ELMO3 MUC5AC KCNS3 COL16A1 UPK1B ADGRG6

Column: mmc1.pdf-13-C7orf26
Genes (40): KCP HTRA3 CYP4F3 ZG16B HYI TMEM139 EPCAM FAM174B WWC1 CXCR5 MUC16 LIPG MT1E KDELR2 MUC1 SORT1 HNMT TMEM106B PRSS21 CCZ1B CTSV HNF4A TFPI ZDHHC4 S100A14 RPA3 HCFC1R1 ENPP4 AQP5 THBD NRARP FA2H SYTL2 TMEM45B CNKSR1 ZDHHC2 FAM220A WWC3 COL8A1 CCZ1

Column: mmc1.pdf-14-LEPREL2
Genes (14): NPTX1 LGMN ANKRD1 NQO2 PID1 MTURN H2AJ CITED4 LIMCH1 CACNA1H MAPK13 STRA6 MOCOS GATA6

Column: mmc1.pdf-15-Unnamed_0
Genes (39): CRLF1 NTRK2 ACSS2 TGM2 FSTL1 NGFR CNTNAP2 TP63 FZD8 UPK3B TNC KHDRBS3 NDRG1 KCTD12 SPTSSB ABI3BP IFI44 SLC37A2 SESN3 PLAU IGFBP3 TPPP3 CFH LRP1 FGFBP1 GNG4 CD82 GABRQ TGFA MXRA5 ACTG1 BARX2 AK4 CAMK2N1 SNAI2 AMOTL2 CEACAM1 C3 OASL

Column: mmc1.pdf-16-IL1RAP
Genes (41): CLMP B3GALNT1 NFE2L3 DGKH HAS2 PEG10 SPARC MTSS1 FDXR GNAO1 GPR153 IGFBP7 MDK ITGB4 GPR87 SCARF2 MLF1 COL9A3 CLDN11 IER5L TOM1L2 SLC16A2 DDX60 SATB1 FN1 ANGPTL4 VSNL1 IFIT2 PLOD2 RAPGEF3 NMD3 KDM4B IRS2 IFI44L WNT10A FREM2 FOXJ1 GJB5 CA12 SACK1H APOBEC3C

Column: mmc1.pdf-17-ARHGAP23
Genes (14): EREG NCALD IFT57 GDAP1 BLCAP GNG2 TRIB2 SOX15 SRPX PALD1 ARHGAP20 B3GNT5 GBE1 UNC5B

Column: mmc1.pdf-18-baseMean
Genes (40): SNRPD1 TNK2 ATF7IP2 IKBKB PRKCI KRT7 PINX1 EBPL NEIL2 TRIB2 LY6K SYT8 ANKS6 PTGES3 ARGLU1 DDX21 RTF2 ONECUT3 LRFN4 LAMB2 NOP58 MCPH1 SLC3A2 CCN6 CDR2L CTSB PHGDH PRKAR1B MYC HSPE1 SLC38A5 NME1 PABPC1L NFKB2 HSPD1 PA2G4 AGPAT5 TOMM5 LAMA5 BOP1

Column: mmc1.pdf-19-ANP32E
Genes (41): ACSM3 TRMT11 FDFT1 GATD1 USP36 ODC1 ZNF117 ATP6V1C2 SLC1A5 CCT2 UBQLN4 GATA4 ZCCHC7 C3 HSPH1 HNRNPUL1 NELFCD SDC4 PMEPA1 ATIC LGALS2 SMCHD1 IL1R2 DDX27 MUC5B GOLGA7 PPAN UQCC3 YDJC H2BC15 H2AC7 GTPBP4 POLR1B TGIF2 UBE2C LUC7L3 ATP11A KAT6A GPRC5B NCR3LG1 XPOT

Column: mmc1.pdf-20-PDCD5
Genes (16): PGF CXCL3 DAG1 CCDC86 XKR6 DPH2 EIF3A MCM3 ZNF544 HOXB6 QTRT1 SLC29A2 RBM38 ZNF121 P2RY11 GPAT4
